Paper: PMC12328236
Gene lists read by software from the paper's tables and supplementary files (Rummagene). Names were converted to human gene symbols, whatever the organism studied; row order is not kept.

Column: 41592_2025_2772_MOESM3_ESM.xlsx-Panel_B-gene_name; 41592_2025_2772_MOESM7_ESM.xlsx-Sheet1-gene_name
Genes (999): YWHAE PABPC4 HNRNPF RPS24 RPL10 NUDC SRM MTCH2 COA1 RBM17 TMEM126B NDUFB1 TTC3 TRAPPC2L EIF3M ATP6V0E1 KPNB1 S100A11 MRPL13 SSBP1 HSP90B1 PYURF CCT2 NDUFB6 RNF126 EIF5B SRSF7 COMMD6 CELF2 PRAME NDUFA5 TIMM8B PAICS RPS16 CHCHD10 PSMG4 FAM133B MIF RPL7A RBM25 BID MRPL11 EEF2 SRSF10 YWHAZ GABARAPL2 LDHA PPDPF HNRNPC SRSF11 RPS23 CSTB TPI1 RPS21 APRT SNRPD1 C11orf58 PCNP SNRPA1 COX7B DNAJB6 YBX1 NME4 RPL26 LSM14A HMGA1 TMEM230 PABPN1 POP7 COMT PTMS CKB FXYD5 COA4 RPS18 NDUFA8 APOE MT-CO1 COX17 CALM2 RSL24D1 TXNL4A HSP90AB1 BUD31 RPLP1 TUFM B2M GCSH NPM3 CDC42 VAPA HMGN2 COX8A MLF2 NDUFB4 NSA2 CCDC85B NTMT1 PDE4DIP EMC6 SERPINB6 MAD2L1 MYL12B SLC25A37 IFT25 SMC4 KHDRBS1 RPS4X HDGF PDCD5 MED28 MRPS14 HBZ NDUFA1 RPS19 CHD4 PARK7 RPL10A SNRPF MZT2A ARPC3 RPL29 CKS2 NDUFB10 NONO LRRC59 LYRM4 DYNC1I2 CMSS1 RDX NDUFAF3 GADD45GIP1 ARPC2 DCXR PSMG1 ARF1 TALDO1 SRPK1 MYDGF SNAP29 CISD1 VDAC1 ATF4 TFRC TMSB10 PSMD7 PCMT1 NT5DC2 DNMT1 OSTC ISOC2 ATP6V1F PNISR NDUFC1 SVIP PNN UQCRC1 RPLP2 RPL30 CAP1 SNRPB2 METAP2 RPL12 ANP32E MT-ND4 EIF5 MRPS16 AP2B1 COX20 PTBP1 PFDN6 BTG1 MRPL14 GSPT1 GGCT SSRP1 LTAP1 GSTP1 SUB1 RPL22 NUDT5 PGP TOMM5 SRRM2 MRPS18C LSM5 TRMT112 CCT4 TIMM17A TAF9 CAPNS1 OAZ1 CENPF UBE2K COX6C MDH2 RPL23A ANP32B NENF RTN4 PRDX4 HNRNPA3 CCT8 RBM39 RPL3 EIF5A DDX21 RPS3A C1orf122 RPL7 SRSF2 CHPT1 EIF3L CLIC1 RPS27A TKT YWHAH RPL32 GMNN UBE2D3 SNX3 MPLKIP CWC15 MTCH1 LAPTM4B NOP56 ANAPC16 MRPL22 RPL5 NDUFS3 TUBA1B RPS12 RPL36AL CHCHD2 DDT ACTB MT-ND6 NDUFB3 UBE2L3 EIF1AX EIF3F DRAP1 AP2M1 TAGLN2 DNAJC7 THOC2 HNRNPA1 SMIM12 MRPL54 UBE2S POLR2L CST3 BRD7 SRSF4 YTHDC1 PSMA5 RPS6 UBE2D2 CCT7 SERF2 PFN1 TPM3 SNRPD3 PTTG1 FKBP2 IMP3 GAMT DGUOK CCDC167 MT-ND4L UBL5 PPIH STIP1 EIF4G2 GUK1 GYPC PRKDC MRPS21 PPP1R14A RHOBTB3 PPIB CISD2 GAL NDUFA6 TIMM13 ARPC1B NUCLEOLIN FAAP20 MORF4L2 NUTF2 PTMA DGCR6L ARGLU1 GSTO1 RHEB RAB7A DAZAP1 ZNF706 TPT1 SYNCRIP COX7A2 AK2 CSDE1 MYL4 CMTM6 ANAPC5 PAPOLA MRPS15 LSM11 DDX46 DUS1L PDAP1 RPS15A TSLIG1 RPS15 SRSF5 RSL1D1 DCUN1D5 POLD2 PDCD2 SSNA1 RPL37 EEF1B2 NDUFA2 EMP3 HMGB1 RPS11 SKP1 TMEM97 TXN TXNDC17 MRPS26 MYL6B CD63 SF1 SSB CALR RPL28 RAD23A BCL7C DHCR24 PPP1CC HSP90AA1 RPL34 RPS17 PYCARD PSMD8 TRA2B SIVA1 SLC25A39 SUMO1 OSBPL8 FAU JTB MAGOH RPL21 TOMM20 ILF3 APOC1 CYCS BOLA3 ATF7IP2 YRDC HSPE1 SRP14 COX7A2L NACA PPP1R14B EIF4G1 RPL8 BLOC1S1 HSPA9 PABPC1 RGS10 SRSF3 POLR2F RBMX ORMDL1 PHF19 TEX30 HBG2 MIEN1 EBPL LY6E RPL41 HNRNPAB NPM1 MRPL52 GNAS MAT2A UQCR10 SDF2L1 CLNS1A NDUFB7 RPL26L1 PSMC3 NDUFA11 DNAJC8 SNF8 ALYREF SLIRP SUMO3 C1QBP PEBP1 PKM RNF7 UBB TMEM50A PRSS21 PPP1CA MPG TOMM22 UROD FTH1 DDX17 TUBB4B FDPS SDHC STMN1 YIF1A HSPD1 ENO1 RANBP1 TNNT1 SLC25A6 CD99 SNRNP25 SET NICOL1 MARCKSL1 DTYMK VIM RRP1B YWHAQ UBE2E1 TMEM14B ARPC1A TPR PIN1 PRDX1 DCTPP1 PPP4C COX4I1 RPL27 MRPL40 PYCR1 PPA1 SAP18 ZCCHC17 RPLP0 EEF1A1 AP2S1 RPS10 NDUFV2 POLE3 PRR13 DDX18 TOMM7 TAF11 STOML2 ESD RPL4 LSM2 HNRNPH3 FUS WDR83OS TMEM147 ANAPC11 ROMO1 HNRNPA0 DNPH1 RPS26 LDHB ACTG1 COPG1 RPL11 PSMD4 SLC25A5 HNRNPD RAN RTF1 TRAPPC3 MRPL21 NDUFS8 PITX1 COX14 KRT8 SRRM1 NDUFB5 PPP1R18 RPS8 LMAN2 COPS2 SRSF9 RPS2 RPL9 MAD2L2 HNRNPH1 ZNF593 PTRHD1 ABT1 SNRPB RPL36 EIF3K PRPF38B MGST2 RPL38 UQCRB RPL7L1 CANX GPSM3 THOC7 HNRNPU DYNC1LI1 YIF1B PSMB6 QPRT ANAPC15 MRPS23 THAP7 GAPDH NME1 CCDC34 NOP10 VDAC2 MRPL37 GTF2A2 RPS6KB2 HEBP2 SEC11A RFC1 SLC25A1 METTL5 EIF3J LUC7L3 TIMM10 LIMD2 PSMB5 PRDX5 UQCC2 AURKAIP1 SMDT1 PHPT1 TDG NUDT3 SRSF1 ST13 MEAF6 TMEM14C TESC NDUFV1 KRT18 CYC1 PSMB4 RALY DEK EIF2S3 RPL6 ACP1 CEBPZ ARL8B CSNK1A1 MT-ND3 EIF3A MT-ATP6 DDX1 PRDX2 THRAP3 MRPL4 FBL TCEA1 NQO2 ERGIC3 LSM14B C9orf78 COA3 GYPB PRRC2C NDUFS6 HMGB2 EDF1 MYL6 HNRNPK UQCC5 SMYD3 GSTK1 RPL18 PTP4A2 RPL13A MRPL18 SNRNP70 CNPY2 ERP29 UQCRFS1 C19orf53 CCT5 EIF3E RNPS1 POLR2E SPCS2 TCP1 UQCRH RPS5 NDUFA3 UBE2M GHITM MT-ND1 DNAJC19 PCBP2 IMMP1L HMGN1 TIMM44 NAA38 EEF1E1 RPL19 ZNF428 CCT3 CLTA SOD1 COX7C MRPS7 NDUFB2 DNAJA1 COX5B VAMP8 LARP1 NHP2 U2SURP UBXN1 RPS25 CSAG1 SFPQ PPM1G BANF1 CCNI WDR43 COX5A PRP4K TUBA1C CIRBP PSMC5 TRIAP1 PFDN2 MTDH BIRC5 TXN2 SSR2 DNAJC9 CDV3 GNG5 TMA16 DSTN KNOP1 ENSA BSG CALM1 POLR2J MFF PCBP1 TCEAL8 LSM3 POLR2H RPL23 RABL6 UBE2I MAP2K2 RPS27L HIGD1A SNRNP27 MZT1 ZRANB2 YWHAB ARL15 SNRPD2 TMEM183A DPY30 UBE2N MRPL3 DNAJC1 NDUFB9 EIF4B TOMM40 HAX1 FIS1 NDUFS7 TYMS C8orf33 SEC61G DHX36 PET100 ALDOA MRPL27 CAPZA1 NOL7 SSU72 CACYBP ERH ATOX1 URI1 RBX1 PRDX6 SEC61B ZC3H15 EIF3G KCNH2 SRP72 TMEM258 NMT1 PGAM1 CCDC12 HNRNPR SUPT4H1 MDK RAC1 UBAC1 RBBP4 RHOA TMA7 EIF4A2 SERP1 PSMB3 TIMCC PFDN5 PLEKHJ1 C12orf57 RPL36A KTN1 RPS9 SLC25A3 ELOF1 RPL31 SNX5 LAMTOR5 NDUFC2 ZNF207 CFL1 GPATCH4 TOP2B HNRNPA2B1 UQCRQ PPIA RPL37A PSMB7 SMARCA4 CKS1B GAR1 SSR4 SF3B6 MRPL33 TMSB4X PSMA1 EBNA1BP2 RPL24 RSRC2 PIH1D1 MRPL34 BABAM1 FKBP8 NUP214 TAF1D VDAC3 MRPS6 PAFAH1B3 LSM6 NDUFAF2 EID1 HNRNPM ODC1 COX6A1 RPL15 CHCHD1 LAMTOR2 MTPN MKKS RPS13 UBA52 LSM12 POLE4 ATP1B3 CDK4 ATP6V0B MRFAP1 ATP6V1G1 RPS27 GNL3 SS18L2 BZW1 NDUFA12 PSMA7 GTF3C6 MRPL55 YDJC REXO2 PDCD6 NDUFB8 CUTA NDUFV3 CSNK2B NASP MRPL12 LYL1 LYPLA1 POMP MT-CO3 SNRPC MT-ND5 ENY2 CALM3 EIF3H SON UBE2V2 DYNLT1 TUBB MZT2B SERBP1 DHFR NEDD8 MRPL41 OST4 DDX5 SMS PRELID1 ZNF22 ILF2 HIGD2A SF3B2 MED4 SNU13 SMARCC1 LAMTOR4 PRKAR2B PSMB1 RPS7 GPX4 NUDCD2 EEF1D TBCA RNF5 CFDP1 WASF2 MRPL51 SRP9 BCL2L12 MT-CO2 BEX4 HSPA8 NDUFS5 EPB41 POLR3K HDDC2 UCHL3 RNASEH2C RPL39 MT-ND2 NDUFB11 MRPS12 PTGES3 ADISSP SCAF11 PGK1 MAZ SSR3 NAA10 EIF2S2 HSD17B10 ARLN EIF1 MRPS25 ETFB RPS3 RWDD1 COXFA4 SNRPG GLRX5 CNOT7 SPCS1 RPS19BP1 RPS20 POLR2J3 PAIP2 PRPF40A LAPTM5 PARP1 SH3BGRL3 CCT6A ANP32A TMED2 SLC39A3 XRCC5 ABCF1 SEC62 CAMTA1 RAB5C DYNLL1 LCP1 CCDC124 GLO1 TMEM160 EIF4H RPL35 KIF5B MEF2C ETFA CENPW ADRM1 HSPB1 KRT10 NOP16 CNBP ZNHIT1 HINT1 PSMD14 RPL35A HMGN3 BRK1 CBX3 RPN2 HBG1 RPL13 PSMB2 PFDN1 FKBP1A HNRNPDL LAMTOR1 LAGE3 MYBL2 EI24 COX6B1 CYBA PPIG ARID3A MRPL20 TMCO1 RPL14 MRPL36 RPL18A NUCKS1 NAP1L1 SF3B5 HSBP1 METTL9 CMBL PDIA6 RPS28 BRD4 ACTN4 PA2G4 MAPK1 UFC1 AUP1 NOSIP FTL NDUFAB1 PNKD MRPL57 POLR2I BTF3 CTAG2 YBX3 RPS29 HIC2 MRPS34 ARPC5L RPSA ANXA2 PHB2 TMBIM6 POLR1D TFDP1 TMEM167A GTSF1 STUB1 PRMT1 GYPA POLR2K MRPS33 ABRACL RBM8A PSMA4 TMED9 EIF4EBP1 SNRPE PAK2 EIF3I MORF4L1 ARPC5 GTF3A SUMO2 DUT DBI RPS14 C22orf39 MYL12A CHCHD3 GTF2I UQCR11 RPL27A CDC34 MT-CYB

Column: 41592_2025_2772_MOESM3_ESM.xlsx-Panel_F-gene_name
Genes (105): MT-CO3 NUCLEOLIN LAPTM4B LIMD2 NOP56 SRM SNRPD1 PSMG4 LDHA ACTB PEBP1 GPSM3 PRELID1 HSPE1 TUBB C1QBP SLIRP PHF19 SLC25A37 CD63 EBNA1BP2 LYL1 CMSS1 PA2G4 HSPD1 BTG1 NME1 PSMA7 ANP32B CYCS ENO1 MDK S100A11 SNRPB MIF TMSB4X PPA1 TEX30 RAN TUBA1B SNRPF UBAC1 DBI PYCARD PRDX4 NUDC GYPC FTL MYL4 CD99 RGS10 MARCKSL1 UBE2S CYBA TNNT1 ARPC1B DDX21 TXN APOC1 BSG SRSF7 ACTG1 SH3BGRL3 PITX1 CACYBP EMP3 HSP90AA1 VAMP8 LY6E FTH1 EIF1AX MT-ND2 NOP16 GYPA HBG2 TESC PSMA4 WDR43 HBG1 GYPB ODC1 GAL METTL9 PRDX1 CDC34 APOE PRPF40A HMGA1 HSP90AB1 PTMA HBZ GTF3A SET LAPTM5 RANBP1 HMGB1 ARPC5 GSTP1 TMSB10 VIM EIF5A HSD17B10 DDX18 PPP1R14B SNRPG

Column: 41592_2025_2772_MOESM5_ESM.xlsx-Panel_B-label
Genes (24): CAD IDH3A CENPW DHX33 EIF4A3 DDOST PELP1 IPO9 COPB1 POLR1B SUGP1 MAP2K6 RRP9 CPSF3 ATP6V0B ACSS2 SCYL1 POLR2G ISCU RREB1 FOXS1 LSM6 FOXA1 FECH

Column: 41592_2025_2772_MOESM5_ESM.xlsx-Panel_C-gene_name
Genes (997): NCAPH DHX36 BUB3 CEBPB RPS20 BCL2L11 NFYC KANSL1 PRPF4 NRBP1 BANP MED19 BUD31 SOCS1 TUBGCP3 CDCA5 AKIRIN2 COG1 UBA2 CYCS RCL1 DHDDS RCC1 NUP160 CWC25 VPS28 LSM5 TAF13 OSBP ILF2 FECH RRN3 METTL14 DDX55 ZNF143 GTPBP4 EXOC4 GOLT1B DNMT1 PSMD4 CUL2 KLF1 ALG2 LSM6 MACIR SON PPP1R15B SBDS STT3A ZBTB1 CNOT2 NELFE INTS6 FBXW7 BUB1B CPSF6 ATL1 KLF7 SNUPN TAMM41 SLC7A5 SNRNP200 VPS33A CALR POP1 SCYL1 UHRF1 CPSF3 GTF2B MED7 LTBP4 PPWD1 MTHFD1 PSMC4 PSMG4 SNRNP25 DERL2 SNRNP27 NUP88 ARHGAP22 FARSB CCNL1 MCM4 TIMM9 RNPC3 DOHH GPS2 SMC2 RBBP6 PRDM8 STRAP NUP214 PMPCB TIPIN MRPS10 UPF1 EIF3A VPS29 EIF4B POLR1H SRSF11 RBM39 SNRPA1 DYNLL1 MIS18BP1 RPL3 CREB1 GNPNAT1 UBR4 NDC80 KCTD10 RREB1 OPA1 EHMT2 CCDC174 SNRPF BPTF YIPF5 NFYB NOL12 EGR1 CNIH4 ESYT2 SACM1L HINFP HSPA14 DDX24 RPL23 RPL34 PRTG ZRSR2 CENPC RACGAP1 RANBP2 IGBP1 NKAP RRP12 PPP4R2 CHAF1A PRC1 SIRT7 TTI1 MLLT6 CHMP2A SPCS3 CUL1 CHD4 MYC ESF1 COPZ1 IARS2 USPL1 ZW10 TRNT1 RAD17 RPUSD3 MED31 SMC4 CCND3 RBBP8 CTR9 BRD8 CARS1 UTP3 RAB4B PPRC1 ATP6V0B FOSB NARS1 CDC6 NUCLEOLIN CEBPA TP53I13 NUP62 MED26 TFRC NUBP1 SKA1 RFC4 ZBTB10 TTF2 FOXL2 CCDC137 EPB41L2 ACTB RAD21 TUBB MED14 DDOST PFDN2 COL1A1 THAP11 MED21 CDKN1B DDX10 KDM1A CDC45 SPC24 DDX51 COPB1 SLC39A7 EXOSC5 POLA2 NAA10 NCKAP1 TRPM7 NPM1 POLR2A NAA15 NSRP1 RPSA SETDB1 ZNF318 DDX6 CDK1 CLSPN MAPK1 MEIS1 NOM1 SRRT RNGTT EBNA1BP2 ZC3HAV1 SNRPB DUT TXN TFAM ZCRB1 RPS9 SMARCC1 BDP1 INTS2 AP2S1 CWC22 CHAF1B WDR82 MCM3 SMC1A DSN1 RPL17 AASDHPPT RNF113A RFC2 EXOC7 ARIH1 IPO9 IKZF3 FBXO5 MASTL TSR1 BBLN NUP107 SNRNP48 CNOT9 MAD2L1 PSMB6 SGK1 TCP1 SKA3 GPN3 WBP11 ZNF236 NIT1 WDR43 RPL39 AARS1 IMPA2 HNRNPH1 PDCD2 LRPPRC MMS22L EIF4A1 TARS1 PLRG1 IST1 DDX27 WDR25 RPS3A MED10 BCAS2 CDKN1A DDX54 JMJD6 TAF7 DMAP1 CSRNP1 HNRNPL JUN RAB6A CHMP1A IER3IP1 LSM3 ZNF326 CAD RFC1 SMU1 PRPF3 SRRM2 SEC61A1 CPSF4 TOP1 TRMT6 ATP6V1B2 SMC3 UFL1 TMEM167A SNAI1 BCORL1 PPP1R8 GEMIN5 GTF3C4 POLR1C TINF2 ATP6AP1 LSM2 MIOS CCAR1 STX5 DSTYK USP8 PRDM1 ZWINT TSG101 NCAPG2 HSPA9 BUB1 MAT2A UCHL5 ORC6 MRPL16 RRM2 EIF4G1 CCDC6 MCMBP TELO2 PRPF8 CHERP PRIM1 MBIP WDR70 TTK LHX1 UBASH3B TOE1 PPIH MED17 BRCA2 NOLC1 TOP3A SYMPK DLX2 RPS19BP1 IDH3A DTYMK VHL HDAC7 EIF2S1 PTPN13 MOB4 PTPN12 ASCC3 TOMM40 IK AHR CTPS1 MAU2 ROMO1 TCOF1 TTI2 ATP6V1H ATP6V0D1 TARDBP MYSM1 BPGM HOXA13 RPA3 RNMT HNRNPA1 VPS54 COL2A1 USP9X SIN3A PLK1 PPP1R10 NUF2 SMG9 KDM6A SART3 PDRG1 SPI1 UBASH3A TUBB2A SNAPC3 NUP54 RUNX1T1 TAF1 DNAJC19 YEATS4 HSPA8 SNRNP40 GMPPB BRIX1 EXOC3 CBL TEX10 STIL PPP2CB TAF10 HYOU1 POP7 PRPF39 DDIT3 RMP64 SRA1 CENPH ZBTB17 NPLOC4 EIF5 SBNO1 TUBA1B ATP2A2 SLBP EIF3B ARID1A THAP1 ISL2 SFSWAP YARS1 KRR1 XRN1 SMNDC1 SRP54 POLR2M SRSF10 MED30 GTF3C3 THG1L ETS2 MED20 CDC16 U2SURP PGK1 MIDN UFM1 CENPN MRGBP EIF2B4 COG6 KAT5 KTI12 CKS1B KIF18B SNRPE HNRNPC ZNHIT1 CNNM4 CENATAC NOL8 INTS13 LAMTOR3 POLE HAUS6 SENP6 MRPL39 SLC4A1 DKC1 DARS1 HSCB RPL32 GTF2A1 OST4 WDR26 SUPT16H DDX5 SPC25 GABPA PPIL4 TUBGCP4 PALB2 CHCHD4 RANGAP1 EEF2 MRPL18 UQCRQ SETX PSTK PHB2 CNN1 TMED10 FOXA3 POLR3C SRF YTHDC1 DHX9 SART1 CLDN6 TMED2 ZNF84 KIF20A PTPN9 HIPK1 INO80B SAMM50 WDR75 WDHD1 NDC1 EIF2B3 SRRM1 DTL GNL3 ILF3 TP73 COPB2 NUDC PPP1R37 RPL11 RPL27A CEP192 SFPQ ATP11B ZNF787 LONP1 SLU7 EXOSC8 MRTO4 CDC40 POLA1 ADAM10 KAT8 CHTF18 NIFK TGS1 POLD1 METTL16 SRP72 MAP4K5 SLC35B1 NCAPD2 HGS LIN54 PTDSS1 ORC1 ATF5 ARRDC3 PRMT1 UBAP1 RRS1 ACTR6 SET GINS2 MYBL2 HBS1L FEN1 P4HB PSMD2 SEC61G RIOK1 EXOSC2 PRIM2 FKBP9 XRCC6 BRD2 NDUFA2 ICE1 SRSF3 COX17 LDB1 TPX2 WDR4 CLP1 METTL21A KANSL2 POLD3 SRSF2 HAUS8 HSPE1 CSE1L ZNHIT3 NAF1 MCM10 VPS41 SERF2 RPL37A SLC38A2 SDC1 BNIP1 CNOT10 NCAPG HAUS1 ATR HOXB9 SYF2 RABGGTB EIF3F KIF2C PYROXD1 LENG8 PNN RPS12 YBX3 PCNA RAC3 ANAPC1 UBTF ORC4 NBAS SEL1L IRF2BP2 GNL2 COX15 DDX21 RFC3 CPNE7 TAF12 EXOSC9 RPS14 CHORDC1 EIF1AX TTC4 DCTN4 UTP18 NOP16 TIMM13 CPAP SAE1 WDFY3 XRCC5 EIF1 MRPS34 BET1 RPL28 ORC3 POU3F2 ISCU EIF4G2 TRA2B DDX17 BCL2L1 ANKRD11 AURKA SNAPC1 POLR1F EPRS1 THOC1 NOC3L SNAPC5 CITED1 SMG6 NAA25 GABPB1 TOX4 ZNF718 RPS27 RPL37 GLB1L2 SMG7 CDT1 SEC61B TBX3 HEATR1 UBE2H RBM48 PTBP1 INTS8 TAF3 METTL3 IGDCC3 CASC3 VPS13D CLASRP ALG13 ZNHIT2 ARGLU1 ATP6V1A GINS4 ABCE1 ZC3H4 HNF4A CHEK1 CENPE TAF2 WDTC1 TGFBR2 TRMT112 FOXA1 SEC16A HJURP PELO MRPL32 INO80D BOD1L1 GART DYNC1H1 MAP7D1 LEO1 XPO1 NAA50 FAM50A CAMLG RRM1 RSL1D1 LSG1 FASN UTP23 YEATS2 CCDC59 TSC22D1 LPIN1 NACA PCID2 PHF10 PNPT1 SNRPD1 AATF HMGCS1 WDR18 CRNKL1 HUWE1 SF3A2 SSBP1 ZNF292 RRP9 TIMCC AHCTF1 EP400 RIOK2 RHOXF2 POLR1G COMTD1 RPS4X RBMX SLC39A9 TIMM44 CBFA2T3 SNW1 MANF PTMA TERF2 HES7 HK2 PHF12 RPS19 OSR2 POLR2C BTAF1 BAK1 LTV1 DNAJA3 YPEL5 COPS6 MBNL1 CDKN1C USP39 MAP4K3 SYVN1 CBLL1 BHLHE40 MED29 ATF4 PGPEP1 FAM32A CELF2 HSPH1 WDR12 RPL14 KPNB1 RBM42 ZNHIT6 PLK4 CDK2 ATP6V0C LYL1 CWF19L2 HNRNPR TAF8 RBMX2 PNISR RPL12 RPS3 ZMAT5 AFG2A TEN1 HNRNPU PRKCA TAF1D RPL13A GBF1 SRPRB SLC35G2 NOP58 SASS6 OGT RMI1 ATL2 SDE2 SEC63 TXNL4B H2AZ1 NUP205 RPL35A SRP68 SP1 NEDD8 POLL TRIAP1 MAP2K3 NOP14 GATA1 PCF11 NAE1 CRKL CKAP5 COG3 MAP2K6 UPF2 TADA3 MRPL49 NCAPH2 EIF3D GRPEL1 SRSF6 CDK9 SLC6A9 PRXL2A UBA3 GAB2 KIAA0586 RPL10 FEV SURF6 LAS1L NEDD1 MCM2 TUBG1 MDN1 INTS10 PGS1 ARCN1 PRDM4 ZFC3H1 POLR1E SNRPA CSTF3 RPS18 HSD17B12 HMGB3 HMGA1 CMTR1 RNASEH2C MPHOSPH10 NRDE2 NSMCE2 SRSF1 CASP8AP2 CLTC TPR SNIP1 UBR5 ATP6V1G1 GAR1 KRABD5 NOB1 IARS1 EIF5A CEBPZ WEE1 HTATSF1 CENPK RNF40 DONSON NUP153 OSTC PAXBP1 MED6 YJU2B PCM1 ANKLE2 RPA2 KIF18A HSPA5 INO80C ABCB7 IRF1 EIF4A3 C19orf25 EIF2B2 HEXIM1 RPS6 NSF ANAPC4 IPO7 LRR1 RPL15 S1PR2 SAMD1 GRB2 FNTA MVD MZT1 SCFD1 FNBP4 RBM33 HAUS4 SETD5 PPP2CA CENPI VMA22 MCM5 HARS1 TRAPPC8 NUDT15 DIS3 PDIA6 CENPW RBBP4 MCM7 PARN DYNC1I2 TMSB4X TBX2 CEBPE RPS11 NOL11 ZBTB44 ACD RNF103 DDX59 SLC7A6OS CTNNBL1 HOXC13 WDR3 DYNLL2 TRMT10C MAML2 TPT1 ELL WNK1 RPUSD4 SLC1A5 FYN RPP30 NASP INO80 EXOSC4 DDRGK1 ATP6AP2 SF3B4 FOXF1 PTPN1 RSL24D1 FOXO4 DRAP1 ATP5F1B TFDP1 POGLUT3 SMG5 SMC6 BOP1 WARS1 GEMIN8 DUSP9 DYNLRB1 DAD1 SPCS2 KIN DNTTIP2 MFAP1 RNF20 POLR2L COASY DGCR8 NUMA1 MCM6 HSP90B1 TMSB10 HSPD1 KMT2A MIS12 SPEN UTP20 RPL26 WAC RPAP2 ZBTB25 KRI1 GTF2H2 SRSF7 SMG1 DICER1 SHOC2 CXXC1 SH3KBP1 RPS5 PKM RFC5 SNAPC2 PRP4K

Column: 41592_2025_2772_MOESM11_ESM.xlsx-Panel_C-gene_name
Genes (203): NOM1 RIOK1 TAF8 EXOSC9 ORC1 BANP SLC7A6OS CENPE ACTB ALG2 PKM YEATS2 NAE1 TMSB10 GTF2A1 NUCLEOLIN RRP9 NDC80 HAUS4 PRIM1 SON NCAPH RRS1 HSPA5 DNMT1 DTL UTP3 GOLT1B EXOSC8 ARGLU1 RNPC3 SMC2 MAD2L1 WDR43 CHAF1B MED6 USPL1 RBBP6 ZFC3H1 PDRG1 RPS3 CHAF1A SRSF2 METTL16 RPL37 TAF1D LONP1 SMC3 RPL23 TOMM40 MFAP1 NSRP1 ALG13 CWF19L2 UPF2 MDN1 INTS2 TTK NEDD1 SNW1 NOLC1 CLTC PRPF3 CEP192 MYBL2 OPA1 WDHD1 CDC6 MCM4 XPO1 SRSF7 NBAS RFC1 LRPPRC RPS6 POLD3 ICE1 SPC25 SMC4 RSL1D1 SNAPC5 MCM2 IGBP1 SETDB1 DUT UTP23 EIF2B4 POLA1 TPR ANKRD11 GINS2 RBM48 NRDE2 XRCC5 BDP1 RPA2 DDX5 RRP12 GNL3 EIF4G2 CENPK SMC1A CBLL1 HSPA9 RPL34 MCM10 SNRPA1 CSTF3 CDK1 U2SURP PNPT1 DKC1 SPC24 MCM6 HMGCS1 SLU7 UBAP1 AKIRIN2 PMPCB CCDC59 CUL1 MCM3 RNF20 PFDN2 HDAC7 ATP6AP1 SYF2 RPL12 RRN3 DRAP1 PCNA SBNO1 KIN PRP4K UTP20 PCF11 UFM1 INO80 RFC2 TOP1 RBBP8 ISCU RPL39 TAF7 ATF5 SLBP HNRNPH1 MAT2A RFC4 CKAP5 CCDC174 CHERP SNRPD1 TIMCC RPS18 SDE2 DDX10 EBNA1BP2 HSPE1 RPA3 MAU2 CENPC DSN1 EIF1AX BRIX1 SRRM1 ATP6V0B SFPQ INTS6 SRP54 DDX21 ZMAT5 CLSPN SNIP1 ATP6V1B2 NIFK RNF113A NUF2 PNN MPHOSPH10 TERF2 AHCTF1 YTHDC1 GRPEL1 OGT RAD21 ABCE1 CLP1 RPS27 MVD THAP1 RBM39 LSG1 KANSL1 HNRNPU MED19 RPS14 SNRNP48 RNMT DYNC1H1 TPX2 TIMM9 CASP8AP2
